Source: Rummagene, which extracts columns of genes from supplementary tables. Genes are given as human symbols even where the study used another organism, and not in the table's order.

Genes (93): ABCB6, ACE2, ACKR1, ADRB1, AGA, APOE, ATF6, ATG5, BAP1, BMP6, CCNE1, CDKN1A, CLDN6, COPS5, CRBN, CREBZF, CST5, DMD, DYRK1A, E2F1, E2F6, EFNA2, EFNA5, ERBB2, ERVW-1, FASN, FOXO3, GGA1, GGA3, GPR37, GPX1, HELLS, HES3, HNF4A, HNRNPK, HSD17B4, HSF1, HSF2, KAT5, KDM5A, KDM5B, KLF15, KRAS, LAMTOR1, LCAT, MAP4K4, MAPT, MAT1A, MMP12, MMP3, MPZ, MSTN, NFYC, NUPR1, OGT, PCK1, PDE5A, PLIN1, PNPLA2, POMC, PPP1R1A, PRKAA2, PRKAG3, PRKN, PSEN1, RB1, REL, ROCK2, RPS15, RUVBL1, RUVBL2, SCD, SERPINA3, SGPL1, SMARCB1, SOD1, SOX4, SPHK1, SPTLC2, STAT4, STIM1, SUPT16H, SYVN1, TBX2, TFAM, TGFBR2, TMBIM6, TP53, TRRAP, TSC2, UCP1, XBP1, YWHAZ
Column: pone.0231108.s005.xlsx-S5-Supplemental_Table_S5_-_IPA_Upstream_Regulator_Analysis
Caption: ATXN1L, and CLU were upregulated; APP, EP400, and HSPA5 were downregulated (Fig 5 and **S5 Table**)  IPA upstream regulator analysis results.(XLSX)  Click here for additional data file

Genes (287): ABL2, ABRACL, ACAD11, ACADL, ACOX1, ACP1, ACVR1B, ACY1, ADCK5, ADCY9, ADIPOR2, AFTPH, AGBL5, AHCYL2, AIMP1, AKIP1, ALLC, ANAPC10, ANGEL2, ANKRD42, AP3S1, AP5Z1, APP, ARHGAP19, ARHGEF12, ARPC5L, ASPG, ATG4B, ATP11A, ATP2C1, ATP6V0A2, ATXN1L, BACC1, BCL7C, BHMT, BMPR1A, BPGM, C10orf88, C2, C2orf80, C6orf15, CCDC181, CCDC186, CCDC88A, CCN2, CCT2, CDC27, CDCA8, CENPA, CHCHD3, CHSY1, CLBA1, CLU, CNPY4, COG8, COMMD1, COMMD5, CPA1, CREG1, CRLS1, CRYZ, CSTF2T, CZIB, D2HGDH, DCBLD2, DCP1A, DDI2, DGKE, DHODH, DNAJC2, DPYSL3, DYNLL2, DYRK2, EIF3J, EP400, ERMP1, ERN1, FAABTP, FAM168A, FANCE, FANK1, FARP2, FARSB, FBXL16, FBXO45, FXR2, GDAP1, GFM1, GGA2, GIT2, GKAP1, GLI2, GNPTG, GOLGA4, GPRASP3, GPS2, GPX3, GRM2, GSTO1, GTF2I, HADHB, HAUS1, HDLBP, HNRNPF, HNRNPUL2, HS2ST1, HSPA5, ICMT, IDH3B, IGBP1, IL17RD, INF2, IRGQ, ITCH, KDM7A, KIF5C, KMT2B, KNSTRN, LAPTM4A, LARS2, LCOR, LDHB, LRRC47, LYSMD3, LZTS1, MACIR, MAFG, MAIP1, MALSU1, MARCHF8, MBIP, MCM2, MCM3, MCM4, MEF2A, MESD, MFSD6, MICU2, MLLT3, MPHOSPH9, MRPL55, MRPS15, MRPS17, MSL2, MTDH, MTHFD1, MTMR3, MYO5B, N4BP1, N4BP2, NAA25, NANOS1, NAP1L1, NBEAL2, NEXN, NFAM1, NFATC3, NINJ1, NLRP14, NOS1, NSFL1C, NUP42, ORMDL3, OSBPL11, OTUD3, PALM, PC, PCGF5, PCNX4, PCOLCE2, PFKFB2, PHF3, PHIP, PHLDA3, PHTF1, PHTF2, PIGN, PITHD1, PITRM1, PPHLN1, PRDX2, PRDX6, PRKAR2B, PRKG1, PRMT7, PRPF3, PRRC2B, PRRG1, PSMA7, PSMC3, PSMC4, PSME3, PSMG1, PSMG3, PSMG4, PSPC1, PURB, RALBP1, RALGPS2, RAP2A, RAPGEF5, RASAL2, RCAN3, RDX, RFC4, RGS17, RHOBTB1, RIC1, RIPOR3, RNF146, RPAIN, RPS12, RPTOR, RUNDC3B, RYK, SAP30, SAR1B, SAXO6, SCAF11, SCEL, SDF2, SDF4, SEMA3E, SH3GLB1, SKIC8, SKP2, SLC25A39, SLC39A11, SLC45A3, SLC6A15, SLC6A7, SMAD3, SMPDL3A, SNAPC3, SNX16, SPAST, SPR, SQLE, SS18, STARD7, STBD1, STK35, STUB1, SUFU, SURF4, SZT2, TAF5, TBC1D8, TCEA1, TDRD3, TEX11, TFIP11, TIAM2, TMCC1, TMCC3, TMEM181, TMEM41A, TMEM69, TMEM74, TMTC1, TOMM70, TOP1, TSPAN5, TXN, UBAC2, UBE2E3, UBE2H, UBE2W, UBXN7, UCHL1, UCK2, UNC13C, UNC50, UNC5C, UQCC1, UROS, USP14, USP15, USP47, USP6NL, VIPAS39, WSB2, XPR1, YBX3, YPEL5, ZC3H14, ZC3HAV1
Column: pone.0231108.s001.xlsx-S1-Supplemental_Table_S1_-_Differentially_Expressed_Probes
Caption: which mapped to 305 genes in the IPA database (200 up-regulated, and 105 down-regulated) (**S1 Table**)  All differentially expressed genes in the cryopreservation group compared to control.(XLSX)  Click here for additional data file

Paper: PMC7135251
